Paper: PMC11042963
Source: Rummagene, which extracts columns of genes from supplementary tables. Genes are given as human symbols even where the study used another organism, and not in the table's order.

Column: aging-16-205687-s002.pdf-1-ID
Genes (6): BCL11B, CMTM3, CTLA4, PDE3B, SAMD3, ZFP36
